Paper: PMC9545603
Source: Rummagene, which extracts columns of genes from supplementary tables. Genes are given as human symbols even where the study used another organism, and not in the table's order.

Column: EPI-63-e68-s001.docx-1-Gene
Caption: Among 4246 children tested through the BTS program (Table **S1**)  Tables S1‐S3  Click here for additional data file
Genes (81): TSC2 GLDC DIAPH1 SZT2 PPT1 CDKL5 NPRL3 SCN8A ZEB2 SIK1 CACNA1A TPP1 GLRA1 GABRG2 ALG13 SYN1 EHMT1 DYRK1A GPHN STX1B FRRS1L IQSEC2 GOSR2 SYNGAP1 TCF4 KCNQ2 GABRB3 ATP1A2 GRIN1 PCDH19 CASR SLC6A8 DEPDC5 ATP1A3 KANSL1 SATB2 PTEN HCN1 TSC1 SLC35A2 SLC6A1 SCN9A ARHGEF9 SPTAN1 KCNB1 SLC9A6 KCNH2 SCN5A STXBP1 GABRB2 FOXG1 ALDH7A1 PNKP SCN2A HNRNPU GRIN2A MECP2 CHD2 KCNQ3 UBE3A SCN1B TBC1D24 KCND2 KCNH5 KCNMA1 WWOX KCNA2 ST3GAL5 SMC1A WDR45 PURA MFSD8 SCN3A PACS1 GABRA1 KCNT1 MBD5 SCN1A SLC2A1 ARX PRRT2
